Paper: PMC3088091
Source: Rummagene, which extracts columns of genes from supplementary tables. Genes are given as human symbols even where the study used another organism, and not in the table's order.

Column: v1.xml-Table_1-Gene
Genes (29): ABCC9 ACTC1 ACTN2 ANKRD1 CRYAB CSRP3 DES EYA4 ILK LAMA4 LDB3 LMNA MYBPC3 MYH6 MYH7 MYPN PDLIM3 PLN RBM20 SCN5A SGCD TCAP TMPO TNNC1 TNNI3 TNNT2 TPM1 TTN VCL
